Source: Rummagene, which extracts columns of genes from supplementary tables. Genes are given as human symbols even where the study used another organism, and not in the table's order.

Genes (2211): AADAT AAK1 AARS1 ABAT ABCA1 ABCB1 ABCB11 ABCC1 ABCC5 ABCC8 ABCC9 ABCG2 ABHD12 ABHD16A ABHD6 ABL1 ABL2 ACACA ACACB ACE ACE2 ACER2 ACHE ACKR3 ACLY ACP1 ACP3 ACR ACSL3 ACSL6 ACVR1 ACVR1B ACVR2A ACVR2B ACVRL1 ADA ADAM10 ADAM12 ADAM17 ADAM33 ADAM8 ADAM9 ADAMTS1 ADAMTS4 ADAMTS5 ADCY1 ADCY10 ADCY5 ADCYAP1R1 ADGRG3 ADH1A ADH1B ADH1C ADH5 ADH7 ADK ADORA1 ADORA2A ADORA2B ADORA3 ADRA1A ADRA1B ADRA1D ADRA2A ADRA2B ADRA2C ADRB1 ADRB2 ADRB3 ADSS2 AFF4 AGER AGPAT2 AGTR1 AGTR2 AHCY AHR AKAP9 AKR1A1 AKR1B1 AKR1B10 AKR1C1 AKR1C2 AKR1C3 AKT1 AKT1S1 AKT2 AKT3 ALB ALDH1A1 ALDH2 ALDH3A1 ALDH5A1 ALDOA ALG2 ALK ALKBH3 ALOX12 ALOX15 ALOX15B ALOX5 ALOX5AP ALPG ALPL AMD1 AMDHD2 AMER1 AMPD1 AMPD2 AMPD3 AMY1C AMY2A ANKK1 ANO1 ANPEP AOC1 AOC2 AOC3 APC APEX1 APLN APLNR APOB APP AR ARAF ARF1 ARG1 ARG2 ARHGAP26 ARHGDIA ARID1A ARID2 ASAH1 ASF1A ASIC1 ASIC3 ASNS ASXL1 ATAD2 ATAD2B ATF1 ATIC ATM ATP12A ATP1A1 ATP1A2 ATP1A3 ATP1A4 ATP1B1 ATP1B2 ATP1B3 ATP2A1 ATP4A ATP4B ATP6AP1 ATP6V1B1 ATR ATRX AURKA AURKAIP1 AURKB AURKC AVPR1A AVPR1B AVPR2 AXIN2 AXL BACE1 BACE2 BAD BAP1 BAX BAZ2A BAZ2B BBOX1 BCAS2 BCAT1 BCAT2 BCHE BCL11A BCL2 BCL2A1 BCL2L1 BCL2L10 BCL2L2 BCOR BCR BDKRB1 BDKRB2 BHMT BHMT2 BIRC2 BIRC3 BIRC5 BLK BLM BMP1 BMP2K BMP4 BMPR1A BMPR1B BMPR2 BMX BRAF BRCA1 BRCA2 BRD1 BRD2 BRD3 BRD4 BRD9 BRDT BRPF1 BRPF3 BRS3 BRSK1 BRSK2 BTK BUB1 C1S C3AR1 C5 C5AR1 CA1 CA12 CA13 CA14 CA2 CA3 CA4 CA5A CA5B CA6 CA7 CA9 CACNA1A CACNA1B CACNA1C CACNA1D CACNA1F CACNA1G CACNA1H CACNA1I CACNA1S CACNA2D1 CACNA2D2 CAD CALCA CALCR CALCRL CALM1 CAMK1 CAMK1D CAMK1G CAMK2A CAMK2B CAMK2D CAMK2G CAMK4 CAMKK1 CAMKK2 CAPN1 CAPN2 CARM1 CASK CASP1 CASP10 CASP2 CASP3 CASP4 CASP5 CASP6 CASP7 CASP8 CASP9 CASR CATSPER1 CATSPER2 CATSPER3 CATSPER4 CBFB CBR1 CBX4 CBX7 CBX8 CCKAR CCKBR CCL2 CCL5 CCNA2 CCNB1 CCND1 CCND3 CCNE1 CCNT1 CCR1 CCR2 CCR3 CCR4 CCR5 CCR6 CCR8 CCR9 CCRL2 CCT4 CCT5 CCT6A CD19 CD2 CD22 CD274 CD33 CD38 CD3D CD3E CD3G CD4 CD40 CD52 CD74 CD80 CD81 CD86 CDA CDC25A CDC25B CDC25C CDC42 CDC42BPA CDC42BPB CDC42BPG CDC7 CDC73 CDH1 CDK1 CDK11A CDK11B CDK12 CDK13 CDK14 CDK15 CDK16 CDK17 CDK18 CDK19 CDK2 CDK3 CDK4 CDK5 CDK5R1 CDK6 CDK7 CDK9 CDKL1 CDKL2 CDKL3 CDKL5 CDKN2A CDT1 CEBPA CEBPZ CECR2 CEL CELA1 CENPE CES1 CES2 CETP CFD CFTR CHAT CHEK1 CHEK2 CHERP CHIA CHKA CHRFAM7A CHRM1 CHRM2 CHRM3 CHRM4 CHRM5 CHRNA1 CHRNA2 CHRNA3 CHRNA4 CHRNA6 CHRNB1 CHRNB2 CHRNB3 CHRNB4 CHRND CHRNE CHRNG CHUK CIC CIITA CILK1 CISD1 CIT CLCN2 CLK1 CLK2 CLK3 CLK4 CLTC CMA1 CNOT7 CNR1 CNR2 COL1A1 COMT COPA COPB1 COPS3 COXFA4 COXFA4L2 CPA1 CPA3 CPB1 CPB2 CPM CPN1 CPS1 CPT1A CPT1B CPT2 CRACR2A CRBN CREBBP CRHR1 CRHR2 CRTC3 CSF1R CSF2RA CSF2RB CSF3R CSK CSNK1A1 CSNK1A1L CSNK1D CSNK1E CSNK1G1 CSNK1G2 CSNK1G3 CSNK2A1 CSNK2A2 CSTF3 CTLA4 CTNNB1 CTRB1 CTRC CTRL CTSA CTSB CTSC CTSD CTSE CTSF CTSG CTSH CTSK CTSL CTSS CTSV CTSZ CX3CR1 CXCL8 CXCR1 CXCR2 CXCR3 CXCR4 CYBB CYLD CYP11A1 CYP11B1 CYP11B2 CYP17A1 CYP19A1 CYP1A1 CYP1A2 CYP1B1 CYP24A1 CYP26A1 CYP27A1 CYP27B1 CYP2A6 CYP2C19 CYP2C9 CYP2D6 CYP2J2 CYP3A4 CYP3A43 CYP3A5 CYP3A7 CYP51A1 CYSLTR1 CYSLTR2 DAGLA DAGLB DAO DAPK1 DAPK2 DAPK3 DBH DBR1 DCK DCLK1 DCLK2 DCLK3 DDC DDIT3 DDO DDOST DDR1 DDR2 DDX3X DDX46 DDX47 DDX5 DGAT1 DHCR7 DHFR DHODH DHX15 DICER1 DIO1 DKK1 DLG4 DLK1 DMPK DNAJA1 DNASE1 DNM2 DNMT1 DNMT3A DNMT3B DNPEP DNPH1 DNTT DONSON DOT1L DPEP1 DPP4 DPP7 DPP8 DPP9 DPYD DRD1 DRD2 DRD3 DRD4 DRD5 DSTYK DUSP3 DUT DYNC1H1 DYRK1A DYRK1B DYRK2 DYRK3 DYRK4 EBNA1BP2 EBP EBPL ECE1 EDNRA EDNRB EED EEF1A1 EEF1A2 EEF2 EEF2K EGFR EGLN1 EGLN2 EGLN3 EHMT1 EHMT2 EIF2AK1 EIF2AK2 EIF2AK3 EIF2AK4 EIF3A EIF3I EIF4A1 EIF4A2 EIF4E EIF4H EIF5 ELANE ELAVL1 ELF4 ELOVL3 ELOVL6 ENGASE ENO1 ENPEP ENPP1 ENPP2 EP300 EPAS1 EPHA1 EPHA2 EPHA3 EPHA4 EPHA5 EPHA6 EPHA7 EPHA8 EPHB1 EPHB2 EPHB3 EPHB4 EPHB6 EPHX1 EPHX2 EPOR EPRS1 ERAP1 ERAP2 ERBB2 ERBB3 ERBB4 ERCC2 ERCC5 ERG ERN1 ESR1 ESR2 ESRRA ESRRB ESRRG ETF1 EXOSC2 EXOSC9 EZH2 F10 F11 F12 F13A1 F2 F2R F2RL1 F2RL3 F3 F7 F9 FAAH FABP1 FABP2 FABP3 FABP4 FABP5 FADS1 FANCF FAP FARS2 FAS FASN FBP1 FBXO11 FBXW7 FCER2 FCGR1A FCGRT FCRL4 FDFT1 FDPS FEN1 FER FES FFAR1 FFAR2 FFAR4 FGF1 FGF2 FGFR1 FGFR2 FGFR3 FGFR4 FGR FHIT FIP1L1 FKBP1A FKBP1B FKBP4 FKBP5 FLT1 FLT3 FLT4 FN1 FOLH1 FOLR1 FOLR2 FOXP1 FPGS FPR1 FPR2 FRK FSHR FUBP1 FUCA1 FUCA2 FURIN FUS FUT6 FUT7 FXYD2 FYN G6PC1 G6PD GAA GABBR1 GABBR2 GABRA1 GABRA2 GABRA3 GABRA4 GABRA5 GABRA6 GABRB1 GABRB2 GABRB3 GABRD GABRE GABRG1 GABRG2 GABRG3 GABRP GABRQ GABRR1 GAK GALE GALK1 GALR1 GALR2 GALR3 GANAB GANC GAPDH GART GATA3 GBA1 GBA2 GC GCG GCGR GCK GCKR GCLC GFER GFPT1 GGCX GGH GGPS1 GHR GHRHR GHRL GHSR GIGYF2 GIP GIPR GLA GLB1 GLI1 GLI2 GLO1 GLP1R GLP2R GLRA1 GLRA2 GLRA3 GLRB GLS GLUL GNA11 GNAS GNL3 GNPAT GNRHR GOLGA5 GPBAR1 GPER1 GPR119 GPR139 GPR142 GPR17 GPR174 GPR18 GPR183 GPR34 GPR35 GPR39 GPR4 GPR52 GPR55 GPR88 GRB2 GRIA1 GRIA2 GRIA3 GRIA4 GRIK1 GRIK2 GRIK3 GRIK4 GRIK5 GRIN1 GRIN2A GRIN2B GRIN2C GRIN2D GRIN3A GRIN3B GRK4 GRK5 GRK6 GRK7 GRM1 GRM2 GRM3 GRM4 GRM5 GRM6 GRM8 GRPR GSAP GSK3A GSK3B GSR GSTA1 GSTK1 GSTM2 GSTP1 GTF2A1 GUCY1A2 GUCY2C GUSB GYS1 GZMB HAO1 HAO2 HARS1 HCAR2 HCAR3 HCK HCN1 HCN2 HCN3 HCN4 HCRTR1 HCRTR2 HDAC1 HDAC10 HDAC11 HDAC2 HDAC3 HDAC4 HDAC5 HDAC6 HDAC7 HDAC8 HDAC9 HEXA HEXB HGF HGFAC HIF1A HIPK1 HIPK2 HIPK3 HIPK4 HLA-DRB1 HLCS HLF HMGCR HNF1A HNMT HNRNPA1 HNRNPC HNRNPK HNRNPL HPD HPGD HPGDS HPN HPRT1 HPSE HRAS HRH1 HRH2 HRH3 HRH4 HSD11B1 HSD11B2 HSD17B1 HSD17B10 HSD17B2 HSD17B3 HSD17B7 HSD3B1 HSD3B2 HSP90AA1 HSP90AB1 HSP90B1 HSPA1B HSPA5 HSPA8 HSPB1 HTR1A HTR1B HTR1D HTR1E HTR1F HTR2A HTR2B HTR2C HTR3A HTR3B HTR3C HTR3D HTR3E HTR4 HTR5A HTR6 HTR7 HTT HUNK IARS1 ICAM1 ICMT IDE IDH1 IDH2 IDO1 IFNAR1 IFNAR2 IGF1R IGF2R IGFBP1 IGFBP2 IGFBP3 IGFBP4 IGFBP5 IGFBP6 IKBKB IKBKE IL11RA IL12A IL12B IL17A IL17RA IL17RC IL1A IL1B IL1R1 IL1RAP IL1RN IL2 IL23A IL2RA IL2RB IL2RG IL5 IL6 IL6R IL6ST ILK IMPA1 IMPDH1 IMPDH2 INMT INPPL1 INSR INSRR IRAK1 IRAK3 IRAK4 ISG20L2 ITGA2B ITGA4 ITGAL ITGAV ITGB1 ITGB2 ITGB3 ITGB7 ITK ITPR1 ITPR3 JAK1 JAK2 JAK3 JMJD7-PLA2G4B JUN KARS1 KAT2B KAT6A KAT6B KAT8 KCNA1 KCNA10 KCNA2 KCNA3 KCNA4 KCNA5 KCNA6 KCNA7 KCNB1 KCNB2 KCNC1 KCNC2 KCNC3 KCNC4 KCND1 KCND2 KCND3 KCNF1 KCNG1 KCNG2 KCNG3 KCNG4 KCNH1 KCNH2 KCNH3 KCNH4 KCNH5 KCNH6 KCNH7 KCNH8 KCNJ1 KCNJ11 KCNJ4 KCNK10 KCNK18 KCNK2 KCNK3 KCNK9 KCNMA1 KCNN1 KCNN2 KCNN3 KCNN4 KCNQ1 KCNQ2 KCNQ3 KCNQ4 KCNQ5 KCNS1 KCNS2 KCNS3 KCNT1 KCNV1 KCNV2 KDM1A KDM2A KDM3A KDM4A KDM4C KDM4E KDM5A KDM5C KDM6A KDM6B KDM7A KDR KEAP1 KHK KIF11 KIFC1 KISS1R KIT KLF6 KLK1 KLK14 KLK3 KLK4 KLK5 KLK7 KLKB1 KMO KMT2A KMT2C KMT2D KNG1 KRAS KYNU L3MBTL1 L3MBTL3 LANCL2 LAP3 LARS1 LATS1 LATS2 LCK LCP1 LDHA LDHB LDLR LEF1 LEPR LGALS1 LGALS3 LGALS4 LGALS8 LGALS9 LGMN LHCGR LIG1 LIMK1 LIMK2 LIPA LIPC LIPE LIPF LIPG LNPEP LPAR1 LPAR2 LPAR3 LPAR4 LPAR5 LPAR6 LPL LRRK2 LSM4 LSS LTA4H LTB4R LTK LYN LYPLA1 LYPLA2 MAG MAK MALT1 MAN1B1 MAN2B1 MANBA MAOA MAOB MAP1B MAP2 MAP2K1 MAP2K2 MAP2K3 MAP2K4 MAP2K5 MAP2K6 MAP2K7 MAP3K1 MAP3K10 MAP3K11 MAP3K12 MAP3K13 MAP3K14 MAP3K15 MAP3K19 MAP3K2 MAP3K3 MAP3K4 MAP3K5 MAP3K6 MAP3K7 MAP3K8 MAP3K9 MAP4K1 MAP4K2 MAP4K3 MAP4K4 MAP4K5 MAPK1 MAPK10 MAPK11 MAPK12 MAPK13 MAPK14 MAPK15 MAPK3 MAPK6 MAPK7 MAPK8 MAPK9 MAPKAPK2 MAPKAPK3 MAPKAPK5 MAPT MARK1 MARK2 MARK3 MARK4 MAST1 MAST3 MATK MBOAT4 MBTPS1 MC1R MC2R MC3R MC4R MC5R MCHR1 MCHR2 MCL1 MCM7 MDH2 MDK MDM2 MDM4 MDN1 ME1 MECOM MECP2 MED12 MED20 MELK MEN1 MERTK MET METAP1 METAP2 MFAP1 MGAM MGAT1 MGAT2 MGAT3 MGLL MGMT MIF MINK1 MKNK1 MKNK2 MLH1 MLNR MLX MLYCD MME MMEL1 MMP1 MMP10 MMP11 MMP12 MMP13 MMP14 MMP15 MMP16 MMP17 MMP2 MMP25 MMP26 MMP3 MMP7 MMP8 MMP9 MOGAT2 MPEG1 MPG MPI MPL MPO MRGPRX1 MRTFA MS4A1 MST1R MTAP MTHFD2 MTNR1A MTNR1B MTOR MTTP MUSK MVD MYB MYC MYCN MYD88 MYH11 MYH9 MYLK MYLK2 MYLK3 MYLK4 MYO3A MYO3B MYT1 NAAA NAALAD2 NACA NAE1 NAMPT NARS1 NAT1 NCBP2 NCEH1 NCOA1 NCOR1 NCOR2 NDRG1 NDUFA1 NDUFA10 NDUFA11 NDUFA12 NDUFA13 NDUFA2 NDUFA3 NDUFA5 NDUFA6 NDUFA7 NDUFA8 NDUFA9 NDUFAB1 NDUFAF1 NDUFAF2 NDUFAF3 NDUFAF4 NDUFB1 NDUFB10 NDUFB11 NDUFB2 NDUFB3 NDUFB4 NDUFB5 NDUFB6 NDUFB7 NDUFB8 NDUFB9 NDUFC1 NDUFC2 NDUFS1 NDUFS2 NDUFS3 NDUFS4 NDUFS5 NDUFS6 NDUFS7 NDUFS8 NDUFV1 NDUFV2 NDUFV3 NEDD4 NEDD8 NEK1 NEK11 NEK2 NEK3 NEK4 NEK5 NEK6 NEK7 NEK9 NEU4 NF1 NF2 NFE2L2 NFKB1 NFKB2 NFKBIA NGF NGFR NIFK NIM1K NISCH NLK NMBR NMT1 NMT2 NMUR2 NNMT NOD1 NOD2 NOL10 NOP58 NOS1 NOS2 NOS3 NOTCH1 NOTCH2 NOTCH3 NOTCH4 NOX1 NOX4 NPBWR1 NPC1L1 NPFFR1 NPFFR2 NPM1 NPPA NPR1 NPR3 NPSR1 NPY1R NPY2R NPY4R NPY5R NQO1 NQO2 NR0B2 NR1D1 NR1D2 NR1H2 NR1H3 NR1H4 NR1I2 NR1I3 NR2C2 NR3C1 NR3C2 NR4A1 NR4A2 NR5A1 NR5A2 NRAS NSD1 NSD2 NSD3 NTRK1 NTRK2 NTRK3 NTSR1 NTSR2 NUAK1 NUAK2 NUP133 NUP155 NUP93 NUP98 NUTM1 OAT ODC1 OGA OGFRL1 OGT OPRD1 OPRK1 OPRL1 OPRM1 ORAI1 OTC OXER1 OXSR1 OXTR P2RX1 P2RX3 P2RX4 P2RX7 P2RY1 P2RY10 P2RY11 P2RY12 P2RY13 P2RY2 P2RY4 P2RY6 P4HA1 P4HTM PADI1 PADI2 PADI3 PADI4 PAH PAK1 PAK2 PAK3 PAK4 PAK6 PAM PANK1 PANK2 PANK3 PAOX PARG PARP1 PARP10 PARP2 PARP3 PARP4 PAX5 PBK PBRM1 PCK1 PCNA PCSK1 PCSK2 PCSK5 PCSK6 PCSK7 PCSK9 PDCD1 PDCD11 PDCD4 PDE10A PDE11A PDE1A PDE1B PDE1C PDE2A PDE3A PDE3B PDE4A PDE4B PDE4C PDE4D PDE5A PDE6A PDE6B PDE6C PDE6D PDE6G PDE6H PDE7A PDE7B PDE8A PDE8B PDE9A PDF PDGFA PDGFB PDGFRA PDGFRB PDK1 PDK2 PDPK1 PEPD PER1 PFDN6 PFKFB1 PFKFB2 PFKFB3 PGA5 PGC PGD PGF PGGT1B PGR PHF5A PHF6 PHF8 PHKG1 PHKG2 PHOSPHO1 PI4KA PI4KB PIK3C2A PIK3C2B PIK3C2G PIK3C3 PIK3CA PIK3CB PIK3CD PIK3CG PIK3R1 PIM1 PIM2 PIM3 PIN1 PIP4K2B PIP4K2C PIP5K1A PIP5K1C PITRM1 PKD2 PKM PKMYT1 PKN1 PKN2 PLA2G10 PLA2G1B PLA2G2A PLA2G2C PLA2G2D PLA2G2E PLA2G2F PLA2G4A PLA2G4C PLA2G5 PLA2G6 PLA2G7 PLAA PLAT PLAU PLAUR PLCD1 PLCG1 PLCG2 PLD1 PLD2 PLG PLK1 PLK2 PLK3 PLK4 PMM2 PMPCA PMPCB PNLIP PNMT PNO1 PNP PNPO POLA1 POLB POLD1 POLE POLG POLR1A POLR1C POLR1F POLR2F POLR2I POLR3E PORCN PPARA PPARD PPARG PPAT PPIA PPIB PPID PPIF PPIL2 PPM1B PPME1 PPOX PPP1CA PPP1CC PPP2CA PPP2R1A PPP2R5A PPP3CA PRC1 PRCP PRELID3B PREP PRF1 PRKAA1 PRKAA2 PRKAB1 PRKACA PRKACB PRKAR1A PRKCA PRKCB PRKCD PRKCE PRKCG PRKCH PRKCI PRKCQ PRKCZ PRKD1 PRKD2 PRKD3 PRKDC PRKG1 PRKG2 PRKX PRMT1 PRMT3 PRMT6 PRMT8 PRNP PROC PROKR1 PRP4K PRPF19 PRPF31 PRPF38A PRPF4 PRRX1 PRSS1 PRSS2 PRSS3 PRSS8 PRTN3 PSEN1 PSEN2 PSENEN PSIP1 PSMA1 PSMA2 PSMA3 PSMA5 PSMA6 PSMB1 PSMB10 PSMB2 PSMB3 PSMB5 PSMB8 PSMB9 PSMC4 PSMC5 PSMD1 PSMD14 PSMD2 PSMD7 PSMG3 PTAFR PTCH1 PTEN PTGDR PTGDR2 PTGER1 PTGER2 PTGER3 PTGER4 PTGES PTGES2 PTGFR PTGIR PTGS1 PTGS2 PTH1R PTH2R PTK2 PTK2B PTK6 PTP4A1 PTP4A2 PTPN1 PTPN11 PTPN12 PTPN13 PTPN2 PTPN22 PTPN5 PTPN6 PTPN7 PTPN9 PTPRA PTPRB PTPRC PTPRF PTPRS PYGL PYGM QDPR QPCT QPCTL QRFPR RAD1 RAD51 RAE1 RAF1 RAMP1 RAMP2 RAMP3 RAN RAP1A RAPGEF4 RARA RARB RARG RARS1 RARS2 RASGRP1 RASGRP3 RB1 RBBP9 RBM25 RBM8A RBP4 RCE1 RELA REN RET RFC2 RFC3 RGS4 RIOK1 RIOK2 RIOK3 RIPK1 RIPK2 RIPK4 RNASE1 RNASE2 RNASEH1 RNASEL RNPEP ROCK1 ROCK2 RORA RORB RORC ROS1 RPA1 RPF1 RPL10A RPL13 RPL14 RPL18 RPL19 RPL22 RPL24 RPL27A RPL3 RPL37 RPL37A RPL4 RPL6 RPL7 RPL7L1 RPLP0 RPS11 RPS13 RPS15A RPS24 RPS27 RPS3 RPS6 RPS6KA1 RPS6KA2 RPS6KA3 RPS6KA4 RPS6KA5 RPS6KA6 RPS6KB1 RPS6KB2 RPS8 RPS9 RRM1 RRM2 RRP9 RUNX1 RUVBL1 RUVBL2 RXRA RXRB RXRG RYR1 RYR2 RYR3 S100B S1PR1 S1PR2 S1PR3 S1PR4 S1PR5 SACM1L SBK1 SBK3 SCARB1 SCD SCD5 SCN10A SCN11A SCN1A SCN2A SCN3A SCN4A SCN5A SCN7A SCN8A SCN9A SCNN1A SCNN1B SCNN1G SCP2 SCTR SEH1L SELE SELL SELP SERPINA6 SERPINC1 SERPINE1 SETD2 SETD7 SF3A1 SF3A2 SF3B1 SF3B3 SF3B5 SFPQ SFRP1 SGK1 SGK2 SGK3 SGPL1 SHBG SHC1 SHH SI SIGMAR1 SIK2 SIK3 SIRT1 SIRT2 SIRT3 SLAMF7 SLC10A1 SLC10A2 SLC11A2 SLC12A1 SLC12A2 SLC12A3 SLC14A1 SLC15A1 SLC16A1 SLC16A3 SLC18A1 SLC18A2 SLC18A3 SLC19A1 SLC1A1 SLC1A2 SLC1A3 SLC22A1 SLC22A11 SLC22A12 SLC22A2 SLC22A3 SLC22A6 SLC22A8 SLC27A1 SLC27A4 SLC28A2 SLC29A1 SLC2A1 SLC33A1 SLC37A4 SLC40A1 SLC46A1 SLC47A1 SLC47A2 SLC5A1 SLC5A11 SLC5A2 SLC5A4 SLC5A7 SLC6A1 SLC6A12 SLC6A2 SLC6A3 SLC6A4 SLC6A5 SLC6A7 SLC6A9 SLC7A11 SLC8A1 SLC9A1 SLCO1B1 SLCO1B3 SLK SMAD4 SMARCA4 SMARCB1 SMG1 SMO SMPD2 SMS SMYD2 SNCA SNRK SNRNP200 SNRNP27 SNRPA1 SNRPD1 SNRPD2 SNU13 SOAT1 SOAT2 SON SORD SORT1 SPHK1 SPHK2 SPOUT1 SPTLC1 SPTLC2 SQLE SRC SRD5A1 SRD5A2 SREBF2 SRGAP3 SRM SRMS SRPK1 SRPK2 SRPK3 SRSF3 SRSF7 SSTR1 SSTR2 SSTR3 SSTR4 SSTR5 ST14 ST3GAL1 ST6GAL1 STAT1 STAT3 STAT5A STAT5B STAT6 STK10 STK11 STK16 STK17A STK17B STK24 STK25 STK26 STK3 STK32A STK32B STK32C STK33 STK35 STK36 STK38L STK39 STK4 STS SULT1E1 SUPT5H SUPT6H SUV39H1 SUZ12 SV2A SYK TAAR1 TAB1 TACR1 TACR2 TACR3 TAF1 TAF1L TAOK1 TAOK2 TAOK3 TARS1 TBK1 TBXA2R TBXAS1 TCF12 TCF7L2 TDO2 TDP1 TDP2 TEC TEK TENT5C TERT TESK1 TESK2 TET2 TGFB1 TGFBR1 TGFBR2 TGM1 TGM2 TGM3 TGM6 TH THOC5 THRA THRAP3 THRB TIE1 TK1 TK2 TKT TLK1 TLK2 TLR2 TLR4 TLR7 TLR8 TLR9 TMPRSS11D TMPRSS15 TMPRSS2 TMPRSS6 TNF TNFRSF10A TNFRSF1A TNFRSF8 TNFSF11 TNFSF13B TNIK TNK1 TNK2 TNKS TNKS2 TNNC1 TNNI3K TOMM20 TOP1 TOP1MT TOP2A TOP2B TP53 TP53RK TPH1 TPH2 TPI1 TPMT TPO TPSAB1 TPSG1 TPX2 TRAP1 TRAPPC3 TRAPPC8 TREH TRHR TRPA1 TRPC3 TRPC5 TRPC6 TRPM2 TRPM4 TRPM6 TRPM8 TRPV1 TRPV3 TRPV4 TSC1 TSHR TSPO TSSK1B TSSK2 TSSK3 TTF1 TTK TTL TTR TUBA1A TUBA1B TUBA1C TUBA3E TUBA4A TUBB TUBB1 TUBB2A TUBB2B TUBB3 TUBB4A TUBB4B TUBB6 TUBB8 TUT1 TXK TXN TXNL4A TXNRD1 TYK2 TYMP TYMS TYR TYRO3 U2AF1 U2AF2 UBA3 UBA6 UBE2I UCHL1 UCHL3 UGCG UGT2B7 ULK1 ULK2 ULK3 UMPS UPP1 USP1 USP10 USP13 USP47 USP6 USP7 UTS2 UTS2R VARS1 VAV1 VCAM1 VCP VDAC2 VDR VEGFA VEGFB VHL VIPR2 VKORC1 VMA22 VMP1 VRK2 WDR33 WDR5 WEE1 WEE2 WNK3 WNT3 WNT3A WT1 XBP1 XDH XIAP XPNPEP2 XPO1 XPO5 YARS1 YES1 ZACN ZAP70 ZMYM2
Column: 41392_2024_1908_MOESM2_ESM.xlsx-xglm_AveLogCPM_VillalongaDGG123-Gene

Paper: PMC11272780
